Paper: PMC9367639
Gene lists read by software from the paper's tables and supplementary files (Rummagene). Names were converted to human gene symbols, whatever the organism studied; row order is not kept.

Column: Table_2.xlsx-Sheet1-Univariate_Cox_analysis_screened_out_89_prognostic_related_genes_for_genomic_subtyping
Caption: First, we used univariate Cox analysis to identify 89 DEGs for subsequent prognostic analysis (**Supplementary Table S2**)  Click here for additional data file
Genes (87): KIF2C, CXCL17, BUB1B, MYBL2, CYP2B6, CCNA2, NUSAP1, DLGAP5, ANLN, CCNE1, RAD54L, NDNF, RRM2, PLA2G1B, IL20RB, CENPW, CDCA8, SLC16A1, UBE2S, GJB3, CTSV, PRC1, SACK1B, SCGB3A1, OIP5, KRT6A, FOXM1, UBE2C, NAPSA, SELENBP1, TMPRSS2, CCNB2, CLIC6, VSIG2, HABP2, SERPINB5, BIRC5, AQP5, SCNN1B, CDC20, PEBP4, ITGA6, SLC2A1, CDKN3, CDC6, CRYM, FGFBP1, MELK, CD109, MCM2, GGH, TROAP, C16orf89, TTK, LYPD3, E2F7, TNS4, CDC45, KIF4A, SUSD2, PARM1, CACNA2D2, TOP2A, CYP4B1, PIGR, MMP12, SLC44A4, CLDN2, AQP3, FGA, CDCA5, TPX2, FOSL1, TRIP13, SFTPB, KIF18B, ALOX15B, FSCN1, GJB2, PGC, CENPA, TMEM163, SCGB3A2, ADM, HJURP, GGTLC1, NCAPH

Column: Table_1.xlsx-Sheet1-40_necroptosis-related_genes
Caption: Based on previous in-depth research on necroptosis, we obtained 40 necroptosis-related genes (**Supplementary Table S1**)  Click here for additional data file
Genes (40): BRAF, OTULIN, MLKL, STAT3, HSPA4, HAT1, CASP8, SIRT3, MAP3K7, TSC1, STUB1, DIABLO, TRIM11, CDKN2A, USP22, FAS, BCL2, SIRT2, SQSTM1, CYLD, RIPK1, TNF, TLR3, MAPK8, IPMK, ZBP1, TRAF2, ID1, AXL, RIPK3, DNMT1, TNFRSF1B, ITPK1, PANX1, TNFRSF1A, MYC, FASLG, FLT3, TNFSF10, CFLAR

Column: Table_3.xlsx-Sheet1-The_14_best_prognostic_genes_used_to_construct_prognostic_risk_models
Caption: (BUB1B, CENPW, TRIP13, TROAP, TMEM163, KRT6A, and CLDN2) with HRs < 1 (Figure 6A; **Supplementary Table S3**)  Click here for additional data file
Genes (14): FGA, BUB1B, FOSL1, TMEM163, CLDN2, CCNB2, CDC20, CCNE1, CENPW, ITGA6, TRIP13, KRT6A, TROAP, TNS4
